Source: Rummagene, which extracts columns of genes from supplementary tables. Genes are given as human symbols even where the study used another organism, and not in the table's order.

Genes (1600): KBTBD3 M6PR PELI1 PLOD3 INAVA DNAJB2 PPM1L CDR2L DGKA POP4 TDRD7 LINGO2 CDADC1 JAM3 FUBP3 DHX37 ELOA DHCR24 SLC8A3 CASK FGF7 ARHGDIA USP36 CDC42EP1 PAM ANAPC1 KIF13A MATN4 MTAP PGAP1 XRCC1 RNF122 ASPA NKTR PTPRD S100A16 GLTP MOSPD2 SGK2 FTH1 CNMD STEAP1 CDC7 COMMD3-BMI1 GTF2F2 LRRC61 EHD4 RAPGEF1 IAH1 TYRO3 CDV3 FMNL2 BCAS1 CENPQ PARP1 POT1 TBCCD1 NMRAL1 POFUT3 DYNC1LI2 SLC44A1 COL11A2 TMEM41B ARHGEF7 MTIF2 SS18 ILF2 S100A13 PLEKHG3 SEC13 NFATC2IP TGFBR1 ELL2 SNX6 SLC12A2 JMY CMIP MRPL20 CDC40 RER1 SF3A2 RPP40 TPM1 RNF13 STIMATE-MUSTN1 SMURF1 PNPT1 CD59 TSC22D4 PICALM RALGDS SLC9D1 CDCA8 RP9 OSBPL1A TRUB2 ATG4A DUSP26 SYT11 LAMP2 NDEL1 CPM TESK2 UBE4A ELOVL4 RAB4A CCDC134 AFAP1L1 EIF2AK1 FAIM PMVK RAB14 PDE1C PCDHB4 DUSP15 PUS7L ULK2 GSTO1 IPPK APP PPP1CB CIAPIN1 ELMO1 UBE2G1 STK39 MAP4K4 MOBP PPP2R2A SEL1L PLXNB3 FNTB ATP11A MSH3 PSME4 KNDC1 BCAR1 CYP27A1 RHOU KLHL4 LSM3 ENPP6 RAB39B CTSV PLOD1 LMAN1 PCP2 NFKBIZ CPD LDB3 GSTM2 PDZD8 TM2D3 UBE2I C3orf38 ADAMTSL4 ARLN CSMD3 EAF1 COPS2 STOX2 GNG8 TFB1M SERP1 KIAA1958 DUSP9 DACT3 GADD45GIP1 CORO1B VPS53 FBXO8 STAT1 STXBP3 ARPC1A IL23A GNB4 ARMH4 PEX5L CFL2 TPD52 YIPF6 MAP4K5 APOD RSF1 UBE2E2 PHF8 HMBS CCNY SOS2 RNF141 EXOC6B EIF5A2 BRAF PCGF3 USF2 SRI NAT9 ZDHHC9 GPHN HMGCS1 GNG7 TNFRSF21 MORF4L2 INTS6 MEGF9 USP39 ZFYVE26 APOOL SYNCRIP GIPC1 GATM AGPS KIF1B DIXDC1 AOPEP RERE JPH1 SLC35B2 EIF4A1 RAC1 AIG1 CDC42SE2 MEIS1 SLC6A9 PSMD6 FAM43A GOLGA7 MARCKSL1 TMLHE PIGQ PRICKLE1 RMND5A ARAF TSLIG1 ME2 BLM MAPK3 NHERF2 GSN BFSP2 GNL2 PCNX1 MRPL36 EML1 APBB2 AACS BAZ2B SUSD5 ATP5MC2 RCC2 SLC35E3 IREB2 RBM28 CLN8 RPS6 GTF2F1 ARL2 SLC22A5 RPL14 ARF4 GRB14 MAP6D1 TMED10 DNM3 PAK1 TMPRSS5 ARHGEF2 SH3BP5 ZEB2 FXR1 BAG1 ELMOD2 CRLF3 EMILIN2 MAN1C1 PPM1D WASF2 RBM22 DCUN1D1 DCTN4 CLIC4 PLEKHG1 UBE2D1 SPATA13 STX6 JDP2 TRPM7 FAM3C MGAT3 GNPAT HAPLN2 OPCML HR BICD2 RBL2 OMG PHLDA3 ARL5A UCKL1 SLC25A1 ATP8A1 FA2H ROCK1 RAB2B SEMA4F NFASC PLAT ALOX5 THOC6 TGOLN2 FKBP9 SNAP23 SPTBN1 APBB1 CNTN1 SCRIB EIF5 ARIH1 PLP1 TNFAIP6 C1QL3 CDK5 NFATC3 INTS2 SLTM CHST8 DLG1 NEDD1 LRRN1 SLC6A8 TSPAN2 PTK2 HIP1R MTMR2 MOG TCP11L2 MAP2K5 MPPE1 ZBTB1 SLC24A2 IPO13 CD9 LGI3 VPS36 TMEM14C SCFD2 PLEKHF1 SEMA4D CORO7-PAM16 BOLA2B CCL28 FRG1 ZFAND3 TYROBP EIF2AK3 ELOVL1 EPS15 SLC33A2 RPP30 GAL3ST4 PHLDA1 SLAIN1 GRIA4 MDM4 TRIO NINJ2 NLK UXT SASS6 MPHOSPH6 FBXL5 GMFB SYNGR2 ADAM19 CYFIP2 ACTL6A PDE7A KCNA1 HEATR5A FBXO7 PPARD NPAT LCORL TRIP4 KIF16B SEC23B RNF128 ZFP62 NPC1 CD81 IMP4 TCTA SEMA6A SUSD4 SPECC1 LAD1 SLC71A1 DNAJA2 POLE3 IL12RB1 DEPDC1B ACY1 TMEM119 MAP3K7 ARSG PRIMA1 SH3GL3 CRTAC1 SORCS1 CCNDBP1 ERO1A RPE IL1RAP IFNAR2 MRPL48 HLTF DMRTB1 IL1A BSDC1 GTF3A PAK2 STRN LZTFL1 PLEKHH1 SPSB1 PLEKHJ1 EHHADH LATS2 MPZL1 LIPA PCOLCE2 CD47 MAP3K11 BIN1 BICD1 DHX16 DYNC1LI1 RC3H2 PSMB2 ATP10B FZD5 BNIP3L ENTR1 ERBB3 MIGA1 POLR2A LAPTM5 CPEB2 CCNL2 FBXO45 PRPF40A DDX59 SSR4 IDI1 SCARB2 PHC3 CD82 HEXB ADI1 EEIG1 ADIPOR2 KLHL2 NISCH DCPS TRIP12 TMEM178A PRKCQ SOX8 PUS7 RAB4B PIGZ FOXK1 TRADD MCAM PHC2 TTLL5 SAMD8 SERINC5 DDX21 NCAM1 SSPN CLDN14 RNF41 BPNT1 KCTD4 LRRTM2 P2RX4 BRDT LSS SIRT7 LARP6 MTUS1 CEMIP2 FSCN1 FIGNL1 THNSL2 ABL1 AP3M1 MIF4GD ENDOD1 S100A3 LMTK1 IGBP1 SLC35D1 TNKS2 WWP1 SH3D19 ACY3 UBOX5 COMMD3 CSTB ARL5B MCTS1 DHFR2 ALDH3B1 SRP14 IMP3 PRKCZ CREBZF VPS8 BICC1 PCYT2 PADI2 SLC9A9 EFNB3 TNS3 CNTN2 SOCS6 CALD1 CGRRF1 SLC45A3 QRICH1 ANKRD13A RND2 STX17 IRX1 KIF5B DENND11 EIF2S2 PTPRO KIF1A SLC35A3 PDHX PDGFRL GMPR2 IL17RA NOL8 USP6NL NRXN1 ASB1 ENPP2 PIP4P1 SEMA3D DMRTC1B RRAS2 PHACTR3 ALDH9A1 TCIRG1 STK10 DAAM1 SGCB C1GALT1C1 RASSF8 PPFIBP1 GPX1 MYO1D NT5E ACSL3 BMF TRIM36 ZBTB43 ASNSD1 METTL8 ATP2C1 TMEM63A TMEM141 SCCPDH TSPAN12 SFT2D3 TMEM62 RBM4B MAST3 PIAS4 MTHFSD FECH MAP7 JMJD1C TMEM117 FRYL KLF13 PACS2 DNAJB12 MPEG1 MBD5 PPFIBP2 TMEM87B COLEC11 TUT4 THAP1 GMCL1 CDK4 MAG BMP2K PCBP4 CNTD1 MON2 CLK4 LDLR BBX AEBP2 ELAVL1 EDIL3 KIAA1549 GAB1 HMBOX1 SHC4 PDE4DIP NPM3 NFIL3 PPP1R16B EPC1 PDXK TLCD3A GJB1 FBXO11 CSF1 PDE6D LIMA1 TMEM123 MRPL14 PAF1 MVD ANKRD28 KMT5A UBE2F NFKBIE RAD23B ARRDC3 NRAS EHD1 CNP INSC RAP1GDS1 LIG3 PDE8A CDKN1C ANKRD39 APH1A KIF26A NF2 TMEM40 TMBIM1 NUDT16L1 NEK3 CDH6 TBC1D14 COQ2 SH3GLB1 RNPC3 GJE1 SMAD7 PLEK TMEM98 TJP2 FCGR2A UVRAG CCNK FGFR1OP2 GADD45A NCOA2 CSNK2A1 B3GALT5 PRKD3 RFFL SLC16A13 CTSA RCBTB1 ZDHHC8 ACSL1 TMOD1 GPR17 ANLN JOSD2 SCAMP2 OLIG1 SEC24A COL9A1 GMNN ATRN ST6GALNAC3 TBCD YTHDF3 ABCA2 SYMPK GNG11 MVK EDEM3 TBC1D10B E2F8 HIRIP3 SEMA3E POLR3E PHYHIPL DNAJC17 FNIP1 DNAJC11 CDON CAPN5 RUSC2 ANXA11 NIPSNAP3A FKBP15 AKTIP STAM2 PLCG2 GPR155 SPHK2 STYX LZTS2 PTPN11 JPT2 BRCA1 ONECUT2 OSTM1 TFDP1 ACVR2B ATR CTPS1 NVL STT3A EBP THSD4 H2AJ XRCC3 NCOR2 MAPKAPK5 TIMP2 FZD3 SDF2L1 GNPNAT1 SDF4 ZBTB24 ITCH SPTLC2 KTN1 ARHGEF10 CHURC1 SLC35A4 SIRT2 RAPGEF4 CD2BP2 TIRAP RALGPS1 KLHL5 NCAM2 ITGB7 TES TM7SF3 WSB2 SBDS HINT3 CYB5B MYEF2 NKX2-2 MAL TPST1 TNKS FEZ1 SLC27A4 BACE1 RAB32 PLK3 GPR176 USP48 SCAMP5 TDRKH KLHL20 PSKH1 PATZ1 TMEM167A COPA WNK1 NFE2L3 UBL3 PAPSS1 NSD1 SFT2D1 PHLDB1 COG4 WARS1 TLN1 COL9A2 SSNA1 TOMM20 VCAN TULP4 ABHD4 P2RY12 CLMN RAB21 GFOD1 ADAM23 C1QA PCDH7 ATP8B1 PSAT1 ZNRF1 NR2C1 DEPDC5 SNUPN LITAF PIGF YPEL2 DUSP7 CD53 MRPS7 CARHSP1 ZNF276 TSLIG3A RPS6KB1 ZBTB7B RIOX2 CIAO2A CSNK1G3 PDE3B EFHD1 GPR62 DUSP28 PABIR2 THSD7A RAP2A HUWE1 TBC1D5 TBC1D20 CREB3L2 CTBP1 EIF4E2 RPS12 HADH H1-3 REP15 DUSP11 ENPP3 PLOD2 TBK1 LRRC28 PCM1 HMG20A UNC5B IGSF8 GART INTS7 USP30 BACH2 KCNQ1 MGLL WIPF1 TBC1D9B TMEM9B CD68 NOL7 LBH AMOTL2 BET1 SOX6 SLC25A32 SEZ6L PHF20L1 RAB40C DUSP10 HACL2 PLA2G4A E2F3 SYNPO PTP4A1 ARFIP1 PAFAH1B1 SGCE TMEM182 CEBPZ VLDLR ADAMTS4 SLC31A2 QPCT RAP1GAP FRMD4B STMN4 ZFAND5 CC2D1B ACSS2 GALNT13 DPYSL2 ITGB1 CDC37L1 QDPR ENTPD5 LSM7 NKIRAS2 BMP1 KLHL17 EIF2B3 C1GALT1 PFN1 ADD1 ARL8B ETF1 PIP5K1B FRMD5 HIPK2 PRDX2 PDK3 MITF ZFPM1 RHOG SLC15A4 PCDH9 C1QC WDR41 SLC43A2 FAH PTPRJ MLH1 COBLL1 STARD9 ZZEF1 PEX3 ATP9A ELOVL6 ITGB4 SHMT1 FASTKD4 WDFY1 EPRS1 GCLC RAB8B FYN LLGL1 IARS1 ACAT2 DAPK2 DOCK4 NPC2 PLEKHA1 MATN1 C1QB CPOX PARL IMMP2L SLC11A2 ZDHHC20 CHFR INTS4 PPP1R3E ETV1 LUC7L2 ARSB DCT DTX1 SELPLG ANK3 CTR9 DPY19L1 ARL2BP LSM14A RABGAP1L ORMDL2 AGPAT4 PEX1 RNF32 PCDH15 RNASEH2B ABCB10 DNM2 COMMD4 SNX30 FBXW2 DOCK9 FBXO28 RNF44 TMTC2 ZZZ3 SCD BMP4 NOD1 NCOR1 ADSS1 GSS RNF43 RNF135 FBXO36 ZC3H7A DEGS1 POMGNT1 ST7L TSSC4 BZW1 RNPEPL1 ERBB4 FDPS TBC1D8B RBM41 SLC26A11 DOCK10 PES1 NRDC PGD TRIM59 R3HDM1 PTGR3 PROM1 CCT4 USP20 ABLIM2 BLZF1 GAL3ST1 CDH11 SLC71A2 TJAP1 CALU GALNT10 PANX1 KIF13B NPB TNIK PNO1 TMEM106B CYB5A MTMR4 CLDND1 CNOT6 SLK LEPROT CASKIN2 GAMT CTSS VANGL1 CLTA PAK5 TIMM17A GPR37 SOCS5 PPT2 L3MBTL2 TPD52L2 GPSM2 PEX39 TMCC3 EFNA1 CADM4 SLC7A6OS ANKIB1 ERH H2BC15 SLC1A1 FAM234A MAPK8IP1 GAS2 RDX TMCC2 KIF5A DERA CCNYL1 TTYH2 TCF7L2 TRIP11 TBC1D16 ERBIN SOX11 JARID2 RTKN GNAI1 LANCL1 ARPC1B ITGB8 PSMD11 SLU7 STARD13 RBM3 HSD17B7 HMOX2 SYNGR1 CLDN11 LRRC42 SYTL2 WDR26 NCKAP1L FBP1 MTMR7 SETDB2 MMP2 SLC4A2 RBBP4 PHETA1 ETV6 IQCE SV2A SULF2 MRPL53 ELF1 NGDN NUDCD2 CXCL12 BAZ1A PLD1 LAMP1 UBQLN1 GPR137B RBKS WAPL MYO5A SLC16A7 IKZF2 TAPT1 GNA12 DIABLO VPS37A CNTN3 MBP DICER1 DSCAM MYCBP COMMD9 CLIP3 FAM53B GAB3 PARVB FAM89A SLC25A38 PSMB6 FAM3A ANKS1B ALAD VAMP3 RIOK3 RHOF EDEM2 LY86 NINJ1 ARHGAP17 SEMA4C ICMT CTNNAL1 MLH3 TTLL7 CYLD TRNT1 ZSWIM6 NDRG1 CCNJL PPP2R2C QKI ITSN2 HSD17B12 CDS2 CPSF6 NOL3 HERPUD2 SP7 CHD4 CYP20A1 NUDT16 C2orf68 SH3BP4 GPC1 DGAT2 SLC29A3 NARF RAP1A NKAP DIPK1A DNAJC19 ATPAF1 TGFA HEATR3 LDLRAP1 CILK1 STX2 PRKG2 EFS PALS1 UST SCRN1 PRKDC NOLC1 ASXL3 EHD3 RGS16 RPS27L ASXL2 PTPRE COL20A1 STARD3 SEC24C MX1 MGP DMRTA1 RICTOR ACTR1A RTN4 SNX15 GPATCH8 PDE4B RALY THBS3 DIP2B PLEKHA2 MATN2 PPP3CB SYNJ2 PLCH2 LDAF1 BPGM RHOBTB3 MTA3 LBR MRPS26 UBE2J1 LIMS2 MAP3K3 KCNJ10 APPBP2 ACLY DOCK5 CCDC86 TWF1 HDAC5 TBC1D15 MLLT10 DLL3 TMEM163 FIGN USP25 RIMS2 TMEM33 NFKBIB GRHPR TUBD1 CDH10 EIF4E3 GP2 RAMP2 LTV1 TBC1D23 SRD5A1 ALDH3A2 HADHA LHFPL2 YME1L1 SLC39A3 SOX10 ABCB4 ZDHHC24 GNPTAB KLK6 ZNF516 GRB2 GLCCI1 SCFD1 TMOD2 BIRC2 ELAVL3 DDC SH3TC2 PIGC MXD1 COMMD1 ZCRB1 CATSPER2 CHMP2A CLN5 SRP19 GRAMD2B DIP2A PROX1 DSCAML1 ZNF292 DNAJA4 PPT1 LTO1 PLEKHB1 MKRN1 ITPR2 RBM39 WDSUB1 STAMBP SPATA2 GNG12 SPART DBNDD2 HPS5 C6orf120 PPP1R14A XAB2 MBNL2 ZBED4 DAZAP1 YEATS2 GALNT3 FRMD4A EGFLAM GSPT1 MINDY1 RNASEH2C LPGAT1 MED31 SCRN3 GRIK5 DLGAP2 SPATA6 HOOK3 MACROH2A2 ENTPD7 ZFP14 ABHD5 GPLD1 URM1 YWHAE TLE2 SFPQ RAB33A GINS4 GGPS1 RASL12 ENPP4 MAPRE2 STEAP2 BCL7A RAPGEF5 GKAP1 CHUK BACE2 ZFP64 IGF2BP2 HCCS DOP1B KIF21A WDR70 RNF130 UNC5C MAPK6 ADIPOR1 ILF3 DLL1 ARVCF OSTF1 EN2 UBR2 FPGT ST18 NKX6-2 S100B IDH1 CASR MBIP SLC10A7 ENOPH1 GATAD2A SRPK3 LYSMD3 ANKRD49 OGA ITPK1 PDGFRA NHLRC2 TPPP AMD1 SNX1 USP16 NCAPG2 FARP2 RYBP AUH SNX5 MTHFD2 ORMDL1 GFRA1 PKP4 LSM5 ANKRD62 PPP1R13L CHST6 PDLIM2 CTSK NCBP2 MAP1A ELK4 SHROOM3 GALNT6 TCF12 ATG4C ARHGAP12 GNG4 HS3ST1 SPTLC1 ALG14 PLLP TAF9B TRIM24 NKD1 ADAM12 TSPAN15 RAN METTL4 NCOA3 NUDT8 PDGFA RELCH RAB31 OLIG2 DOT1L PDCD6IP SCAMP4 RASGEF1B FAABTP FGD3 EZH2 SLCO3A1 ZDHHC7 SMARCA5 CACNB4 CDC50A FUBP1 SLC35A5 BRWD3 POU3F1 GBA1 SBF1 SRFBP1 DUSP19 ARID4B PXN CDC42EP2 STXBP2 DUSP16 PHC1 EPHB1 EPN2 ARRDC2 MYT1 PANK3 ZYX CYB5D2 PIM3 ATP6V0A2 MTF1 RC3H1 NUP214 GTF2H1 NAV1 PTTG1 PSTPIP2 DYNLL1 TMEFF2 MSTO1 SSR2 C10orf90 SYDE2 CAP1 TSPAN17 GOLGA4 LRRC1 SPOP STAM DOCK6 UBE2J2 PIGA STARD3NL VPS54 STK11IP DDR1 SLC26A2 GPR34 NCALD DDX54 H3C12 CCNT2 SHKBP1 INPPL1 CDR2 CPSF2 ADAM9 GOSR1 ST8SIA3 PDK1 GAS7 MBOAT1 P2RY13 RPGRIP1 S100A6 PIK3C2A PLCL1 PYCR1 TXLNA REEP5 ELOVL7 TSHZ1 TIAL1 CDK2AP1 RNF7 PIK3R3 HHIP CLCN5 TALDO1 VAT1 SGPP1 LRRC8D YIF1A MRPL54 HOMER3 RNASEH1 TCF25 FBN2 GCA TRAK2 RFTN1 CHD7 TXNL1 ST3GAL6 KAT14 NIPA1 BMP2 STXBP6 RAD1 VBP1 REXO2 APLP1 ETV3 PCYT1A CMTM5 SLC38A2 COL9A3 ATF6 PAWR PRKCSH SFTPC PAFAH1B2 EDEM1 ZDHHC14 GPD1 CCDC89 ZFYVE27 PRRC1 TMEM108 MAPRE1 UFD1 RAB10 REEP3 RPIA DPYD TFDP2 B3GAT1 MRPL24 PACSIN2 TLE6 CRYAB DNAJC16 LCOR IFT140 SEMA5A MDM2 SCN8A TAF11 RASAL2 FBXO32 ILK PAK4 MICALL1 KPNB1 OSBP ARIH2 SACK1D SPAST SIAH2 ADAMTS2 MAN1A2 BCHE NRM SLC35A2 PPP2R5C SNX13 TNNI1 RGS3 RPS3 TMED7 COBL CLGN ABTB2 SIVA1 BCAT1 VPS4B PLEKHA8 BRCC3 ANP32B INTS6L PLPP2 NUDT4 HDLBP CSAD TM9SF3 YWHAQ MAPK7
Column: ncomms10717-s5.xlsx-Oligodendrocytes_Cahoy-Description
Caption: Supplementary Data 4Tables for all neural cell type marker gene sets tested for enrichment of sex-differential expression

Genes (1611): TMEM108 PMVK OLIG1 ENPP4 LSS TJP2 CYB5A QKI VANGL1 SCAMP4 GNAI1 STXBP2 DNM2 TMEM119 PSMD11 CPD LITAF YIPF6 SLC29A3 HIP1R VAT1 SRP19 MAN1A2 SHC4 TXNL1 ADAMTS4 NIPSNAP3A FAM89A SDF2L1 FTH1 KMT5A GAS7 PCM1 HIRIP3 MYT1 SLC11A2 NAT9 E2F8 WDFY1 DERA RERE PATZ1 CYP20A1 GCA SPECC1 SUSD5 IDH1 TIRAP NPB RHOG IMP4 PARVB ST7L DDR1 NOD1 THSD7A RFFL PCGF3 TM2D3 PPFIBP1 RAPGEF5 PARL NUDT4 ONECUT2 MAPK8IP1 CIAPIN1 LSM14A ATP8B1 RAPGEF1 H3C12 C1QA TTLL5 STT3A FRYL VPS8 CDR2 BRCA1 SEL1L MARCKSL1 ACTL6A QDPR UBE2I PPP2R5C DOP1B DOCK10 ABCA2 RNPEPL1 EPRS1 HMG20A PRKD3 CLIP3 TPM1 PEX3 TMED7 SH3BP4 ATP5MC2 TMEM167A MATN4 INSC NFATC2IP GAS2 MYO1D FZD3 ZFP14 BACH2 DDX54 BCAT1 KLK6 HSD17B12 DUSP10 PHETA1 NIPA1 CLGN CHD7 RNF43 SLC71A2 PIP4P1 ATP9A CDCA8 EFS MSANTD3-TMEFF1 GOLGA4 FOXK1 AGPS TMEM40 EHD4 GNPAT YWHAQ CHMP2A DYNC1LI2 UBQLN1 PCYT1A TAPT1 MXD1 POLE3 UNC5C TRNT1 CD2BP2 STK10 CLDND1 TPD52 LBR TGFBR1 DENND11 ITCH BNIP3L SFT2D3 C1QB ACY3 RNASEH2B DLG1 PDCD6IP UBR2 TTYH2 PLAT ARID4B SLC35A5 SFPQ SLC44A1 MBIP ULK2 MSH3 ST3GAL6 CHST6 MTIF2 C1GALT1C1 STEAP1 TALDO1 VPS54 NUDT16L1 ZFP62 RUSC2 ANXA11 VBP1 GTF2F1 RIOX2 HMBS UFD1 STOX2 TMEM98 ZEB2 PPP1CB XRCC3 STARD3 NCOR2 MORF4L2 ARPC1B ADSS1 MMP2 SPHK2 TMOD1 ADI1 MYEF2 PABIR2 WIPF1 FBXO28 GATM MAP1A GALNT13 STARD13 CIAO2A UVRAG PROX1 FBXW2 DCP1A NPC2 RNF44 TCF12 ARL2BP GOLGA7 ELAVL3 MON2 GNPNAT1 CLDN11 SPATA13 BZW1 PLOD1 DACT3 RAN PHLDA3 PADI2 RBL2 LEPROT PPP3CB GADD45A PPT1 BRWD3 TSLIG3A SFT2D1 CPM RPE TSC22D4 PAWR CREBZF APPBP2 CCDC89 WDR41 HR GTF3A SMARCA5 MAP4K4 FBXO45 GPR17 SOCS6 SOX10 ACSS2 DHX16 TIMM17A PCOLCE2 RASL12 ZFAND5 BLM COPS2 XRCC1 MRPS26 FBXO11 PDK3 PNO1 YPEL2 GAMT VLDLR INAVA SRPK3 NCAM2 CDC7 CDK2AP1 CREB3L2 THBS3 C1GALT1 ATR TMEM106B SLCO3A1 PDXK POP4 COL20A1 PHYHIPL SSNA1 RBM3 INTS2 RBM28 ZYX MVK UBE2D1 FAIM GAL3ST4 PIM3 PPARD ASNSD1 PXN LZTS2 MAP7 MRPL24 ARL5B SRD5A1 FIGNL1 NRAS PHLDB1 ZFYVE26 ARHGEF10 EIF2S2 JAM3 TAF11 DSCAM SYNJ2 NFKBIB STK39 SH3GLB1 PUS7L SYNCRIP ADAMTSL4 GNG4 GNA12 DHCR24 CASR MIGA1 GALNT6 ANKRD49 SEC13 DUSP7 LRRC1 ZFAND3 PTTG1 CASK DNAJC17 METTL4 SIRT2 ACY1 FAM234A SLC35A4 MTUS1 SEMA4C MAP4K5 PTPRE ENPP3 BMP1 KIF5A PLEKHJ1 MYO5A GAB1 RIMS2 RC3H2 ANP32B SCRN1 EPHB1 MKRN1 EIF4E2 COMMD3 BRAF HADHA STRN PDE4B PRDX2 RNF122 SULF2 JOSD2 EPC1 CNOT6 ARL2 FZD5 B3GAT1 CCDC134 CNTN2 DDX59 ARHGAP12 SSR2 EIF2AK1 STK11IP EDEM2 KLHL4 LATS2 SGPP1 RRAS2 INTS4 CNTN1 TNFAIP6 RNASEH1 SF3A2 RAPGEF4 KTN1 APBB2 STX17 TDRD7 MGAT3 PPM1L SBF1 MPPE1 DCTN4 RPS6 COQ2 ENPP6 SLC35E3 CDKN1C PANX1 MAPK6 WSB2 CCL28 HAPLN2 RHOU NFE2L3 KIF5B UXT PIGZ GART ELAVL1 NFKBIZ LINGO2 FUBP1 COMMD1 FBXO7 STMN4 LCOR ENTPD5 VPS37A SH3TC2 TNS3 CYB5B SPATA2 PPP1R16B ELOVL7 TGOLN2 PAF1 ELL2 GRB2 SCFD2 ZBED4 TRIO CNTN3 DMRTB1 ADAM12 ADIPOR2 PDE1C TLE6 RBM22 GNG11 STARD9 ZDHHC8 FKBP15 JDP2 RYBP SOX11 TMEM141 PGAP1 MLH3 PAFAH1B2 SLC1A1 CDADC1 IL23A ATP10B SEMA3D USP39 ZNF276 GINS4 CEBPZ ASXL3 TFDP2 GPC1 IL1RAP TMEM33 NT5E TMEM163 CLK4 ZBTB7B TDRKH TMEM62 DUSP28 WDR26 IKZF2 FNTB CPSF6 ETV6 PALS1 ANK3 NKX6-2 ORMDL2 PFN1 TMEM14C RAC1 CTPS1 MITF CDC50A NCOA3 LDLRAP1 ERBIN AMD1 ARHGEF2 H2AJ RAB10 CDR2L DUSP16 DPY19L1 CALD1 CALU IQCJ-SCHIP1 PLA2G4A USP6NL PLCG2 MTMR7 PTGR3 PIP5K1B DCPS STEAP2 DMRTA1 ME2 SEC24A NVL CCNY CAP1 RBM41 CNTD1 DMRTC1B BCHE RAB32 CHST8 PDGFA ENOPH1 ACLY LAMP2 P2RY13 STXBP3 TTLL7 USP48 SPOP MRPL53 GNG8 DIP2A SEMA3E STXBP6 DNAJC11 KIF13A PICALM TOMM20 MATN2 GMCL1 CLMN SUSD4 PLXNB3 PHF20L1 SPSB1 FEZ1 ZBTB1 SNX15 ELMO1 PDE4DIP HCCS MAP3K3 EIF5 NCAPG2 GJB1 EFHD1 TBCD MOBP SLC35D1 LSM7 RAB40C CPOX PDE6D RFTN1 SLC25A38 ITGB8 ARLN EIF4A1 LPGAT1 PHF8 MRPL14 RNPC3 MGLL PLP1 TMEM41B APOOL GBA1 TSPAN15 APLP1 PAK2 TIAL1 TES BMP2 POMGNT1 DPYD KNDC1 PRRC1 NINJ2 HIPK2 AMOTL2 SLC35B2 TMCC2 SOCS5 FASTKD4 IREB2 ASB1 RBBP4 PEX1 CSNK2A1 ETV3 ARHGAP17 TBC1D9B ANKRD39 GSS DNAJB2 CYB5D2 ATP2C1 KIF1A TRIP12 TLN1 SSPN DAPK2 BPNT1 PPP2R2A ELOVL4 EIF4E3 ADAM9 ARHGDIA COMMD4 RAB21 TMEM9B PRKG2 MGP KLHL5 HSD17B7 CNMD SLC25A32 SHMT1 ZCRB1 PAFAH1B1 TMEM63A JARID2 TRIM24 SH3D19 RNF130 ADAM19 TMLHE ROCK1 CD53 UBE2E2 PLK3 EEIG1 PIAS4 AEBP2 NOLC1 TBC1D8B TSHZ1 TSSC4 ZBTB24 RASAL2 DAAM1 MCTS1 GPSM2 DYNLL1 ELK4 OSTF1 RGS3 NKIRAS2 PHC2 MAPRE1 ACSL3 SLC26A11 IPPK TBCCD1 C10orf90 TMEM178A RICTOR TMEFF2 CMIP GPR62 ZFPM1 GSPT1 CD82 YIF1A MED31 ZC3H7A DLL3 TSPAN2 ETV1 LDAF1 TRAK2 NUDT18 SIVA1 MRPL48 RPP40 POLR2A SS18 TAF9B TIMP2 EHD1 FYN CCNYL1 PHC3 RAD1 CD9 MPZL1 PKP4 SLC27A4 FGF7 PLCL1 CDV3 MAG ASXL2 P2RY12 NISCH LY86 WNK1 PTP4A1 PLPP2 ARRDC3 HPS5 FRMD5 DUSP15 PTPRO INTS6 S100A16 ZNRF1 CLCN5 NPM3 CTSK SEMA6A FXR1 SAMD8 ITSN2 SERINC5 RNF7 SORCS1 CMTM5 IMMP2L COLEC11 TMCC3 SLC33A2 CD68 MRPL54 PTPRJ CCNDBP1 PRICKLE1 ENTPD7 ITPK1 SYT11 S100A6 LLGL1 SLC26A2 TNNI1 TSPAN17 KLHL17 ABLIM2 SLC71A1 XAB2 PRKCZ TGFA TM9SF3 ABTB2 SLTM PPP2R2C CD81 SPTLC1 FECH MPHOSPH6 GNG7 IPO13 CCNL2 NAV1 RPS6KB1 ERBB4 MVD PLEKHA2 NCKAP1L MAPKAPK5 KCNA1 CTR9 RASGEF1B LYSMD3 KBTBD3 BICC1 TCF7L2 BAZ1A CSMD3 THOC6 ZZEF1 C2orf68 SYDE2 SLC6A9 STARD3NL STIMATE-MUSTN1 AOPEP OSTM1 GPATCH8 POFUT3 ELOA WDSUB1 ATPAF1 BIN1 KIAA1958 EML1 WARS1 PSAT1 PSMB6 HDLBP FPGT DOT1L RHOF ILK ARSB PSME4 SGCE ZDHHC9 GTF2H1 SLC8A3 ZDHHC24 MTMR2 ALAD SYNGR2 PLEK DEPDC5 NOL7 STX6 MTF1 NCBP2 KCTD4 POLR3E CDH11 CRYAB RDX FIGN ZNF292 ZFYVE27 HACL2 ARL8B PAM COL11A2 RALGPS1 RHOBTB3 CACNB4 PIGQ PLOD2 GATAD2A SMURF1 RTKN DAZAP1 BOLA2B TBC1D16 GIPC1 COL9A2 MRPL20 KIF13B RCC2 TBC1D23 NSD1 HOMER3 UBE2J1 SGK2 MBP SCRN3 CHURC1 TMEM123 MIF4GD TYROBP RAB14 NFATC3 DDX52 TBK1 VPS4B PTK2 CPEB2 CDC40 SLK SERP1 VAMP3 REEP5 S100B NPC1 ERH LAPTM5 SCAMP5 CSAD IQCE ACAT2 IFT140 EFNA1 KLF13 NFASC BLZF1 USP36 CTNNAL1 NRM H1-3 TUT4 PIK3R3 DOCK4 ALDH3B1 LRRTM2 SACK1D SYNGR1 ABHD5 SEC23B HS3ST1 SNX13 FAM3A IGF2BP2 ATG4C ICMT YME1L1 MARCKS TLE2 RMND5A TRADD ZBTB43 KIF26A NRXN1 GPX1 EXOC6B SLC38A2 INTS7 CDON NEDD1 CC2D1B GNG12 DHFR2 TFB1M RND2 SPAST HEATR5A CHN2 MAL GNL2 STYX CDH6 ARIH2 PACS2 DNAJB12 HOOK3 UST YEATS2 ITGB4 C3orf38 URM1 IL17RA KIF16B UBE4A PPP1R13L PLEKHA8 IGBP1 ANKRD13A MRPL36 TMOD2 PDGFRA ATP11A LTV1 FBP1 PRKDC ATRN UBE2G1 SRI STAM2 WAPL B3GALT5 SEMA4D SLU7 RER1 SBDS PACSIN2 TMED10 BCAS1 EIF2B3 DNAJC19 STAM PPT2 PSTPIP2 DOCK6 TSLIG1 ELOVL6 RPGRIP1 MAPRE2 EBP GP2 RPP30 PIGF DDC OSBPL1A VPS36 IRX1 MOSPD2 PIGA ABHD4 TNFRSF21 LAMP1 GAL3ST1 TRUB2 TNKS2 RBM39 MPEG1 PRKCQ DNAJC16 RAB4A ATG4A MDM2 MSTO1 PAK4 FGD3 ARSG TRPM7 MTHFSD ILF2 MINDY1 ACACA RBM4B DOCK5 SLC15A4 ITPR2 GJE1 SLC9A9 CENPQ SRFBP1 PTPRD H2BC15 BET1 ENDOD1 TPD52L2 DOCK9 OPCML NARF PLEKHB1 BCAR1 SCRIB UBE2F LZTFL1 POU3F1 DNAJA2 SLC24A2 THSD4 MLLT10 IARS1 PSMD6 GALNT10 FBXO36 DDX21 PLEKHG3 ARVCF SLC45A3 PAPSS1 DLGAP2 SLC43A2 TPST1 LDB3 PDE7A PAK1 ARRDC2 APBB1 TBC1D5 CPSF2 L3MBTL2 RAB8B COG4 UCKL1 RPL14 HERPUD2 SLC7A6OS CYFIP2 STAMBP ITGB1 KCNQ1 ARPC1A ATP8A1 EDEM3 LIMA1 RPS27L TCF25 TXLNA FA2H PTPN11 RELCH IMP3 CADM4 CD47 PANK3 PCDHB4 ANKIB1 CAPN5 BRCC3 AFAP1L1 SEMA5A ENTR1 GMPR2 GALNT3 IFNAR2 IL1A BBX FRG1 GMNN CLDN14 ARHGAP23 NDRG1 PEX39 SOX6 TWF1 ELF1 CDK5 PCDH15 CFL2 CCNK OTUD7B TSPAN12 ORMDL1 P2RX4 TLCD3A GRHPR MLH1 MAP3K7 LGI3 GRAMD2B SP7 ADAMTS2 PRPF40A THNSL2 PPM1D TCIRG1 APH1A SSR4 DIXDC1 CDC37L1 MAPK7 GNPTAB SPTBN1 PSMB2 GSTM2 CCNT2 RCBTB1 INPPL1 SLC35A3 RAB33A GGPS1 USP20 SNUPN BMP4 SCARB2 PDE8A PPP1R3E ASAH2B ALDH9A1 NFKBIE CORO7-PAM16 USP25 CILK1 WASF2 WDR70 GMFB GSTO1 SNX5 SOS2 HLTF LAD1 GPR155 PCP2 GPR34 MDM4 DSCAML1 MX1 TMEM87B PDGFRL NR2C1 ABCB4 LRRN1 CDK4 FCGR2A SRP14 OMG PELI1 CSF1 ADAM23 PDZD8 NCOR1 KPNB1 AUH LIPA APP ASPA GFOD1 PDK1 UNC5B COMMD9 MAPK3 ANKRD62 ARHGEF7 KLHL2 ADD1 NCAM1 LMAN1 ALG14 RAD23B DNM3 NMRAL1 PYCR1 CDH10 CRLF3 C1QC DPYSL2 PLEKHG1 GPR37 KCNJ10 SPTLC2 GPR176 MBD5 DIPK1A ACVR2B ST6GALNAC3 RAB2B RNF128 PHLDA1 PLEKHH1 CATSPER2 TYRO3 RNF13 MTMR4 PCYT2 TMPRSS5 SELPLG C1QL3 KIF1B C6orf120 SIAH2 KIF21A USF2 QRICH1 REP15 NCALD CARHSP1 ARF4 ALDH3A2 RIOK3 NOL8 BMF SNX1 PCDH7 TMBIM1 SASS6 CGRRF1 TMEM117 TCTA GPR137B E2F3 PHACTR3 SYNPO DTX1 GLCCI1 NKD1 PCDH9 NPAT YTHDF3 HINT3 CASKIN2 NRDC DUSP19 DBNDD2 EZH2 CYP27A1 MRPS7 SFTPC HADH MAN1C1 CLIC4 HMOX2 PROM1 NINJ1 PLCH2 BRDT TPPP FSCN1 NOL3 GLTP GRB14 ACSL1 CTSS S100A3 AGPAT4 CLN8 LSM5 CHFR NLK NUDT16 ZDHHC7 OLIG2 BICD2 FAM3C RSF1 ADIPOR1 CSTB AIG1 PRIMA1 QPCT PIGC DUSP9 SPART IL12RB1 TBC1D20 UBE2J2 RALGDS LTO1 DCUN1D1 SLC9D1 GPD1 SHKBP1 CXCL12 TRIM59 GPHN FBN2 COPA ANLN PLD1 POT1 PCBP4 FNIP1 CTSA BIRC2 ST8SIA3 RAP2A EIF2AK3 SGCB BPGM IAH1 UBOX5 BMP2K ZZZ3 FMNL2 USP30 SHROOM3 KLHL20 GSN RBKS BSDC1 NKTR YWHAE DEGS1 FUBP3 RPS12 LRRC28 RAB4B NUP214 REEP3 COMMD3-BMI1 ANAPC1 MTHFD2 USP16 CHD4 RAP1A BAZ2B PEX5L CSNK1G3 ENPP2 FGFR1OP2 DYNC1LI1 NKX2-2 DEPDC1B SLC6A8 DGKA EFNB3 MTA3 RAP1GAP RAMP2 ZDHHC14 GAB3 GTF2F2 EMILIN2 SH3GL3 ELOVL1 RAP1GDS1 ANKRD28 SMAD7 MICALL1 CEMIP2 OSBP TRIP4 LCORL GADD45GIP1 RPIA PUS7 SLC12A2 SCAMP2 TUBD1 RGS16 ZSWIM6 CDC42EP2 PLEKHA1 PPFIBP2 RASSF8 RTN4 SV2A PES1 MEIS1 ILF3 SLC25A1 SLC16A7 CCT4 BFSP2 EN2 LBH HMBOX1 MAST3 LANCL1 FMC1-LUC7L2 MTAP LRRC8D ARFIP1 COL9A1 ARL5A SLAIN1 TFDP1 NHLRC2 FAM43A ELMOD2 PLOD3 MACROH2A2 ITGB7 SNX6 PHC1 GNB4 SH3BP5 SLC10A7 NDEL1 ZFP64 HDAC5 ETF1 SYTL2 UBL3 CCL18 METTL8 APOD SCN8A COBL CTSV DNAJA4 CYLD EAF1 DHX37 BACE2 TBC1D10B CORO1B HEATR3 SEMA4F MEGF9 NUDCD2 LRRC42 TMEM182 FAH CCDC86 PAK5 LARP6 GRIK5 FBXL5 SYMPK EHD3 PDHX LDLR IGSF8 TNKS TBC1D14 CNP STX2 NUDT8 TRIP11 CDC42EP1 JMJD1C SOX8 DLL1 MBOAT1 LSM3 ERO1A ARAF HEXB SCD RNF41 ATP6V0A2 CDS2 AP3M1 REXO2 HHIP MATN1 MAP2K5 FAABTP FDPS BACE1 THAP1 ATF6 GRIA4 ALOX5 NCOA2 LIG3 JPH1 FARP2 EHHADH ST18 GOSR1 FBXO32 CRTAC1 FAM53B ANKS1B RNASEH2C SLC22A5 IDI1 BCL7A WWP1 CLN5 TRIM36 SIRT7 COL9A3 SEC24C SNX30 EPS15 NFIL3 MCAM RAB39B ABL1 SEZ6L CCNJL INTS6L RALY FRMD4A EDEM1 PPP1R14A STAT1 PARP1 ZDHHC20 EIF5A2 DIABLO PDLIM2 TBC1D15 CLTA NF2 BAG1 GKAP1 ERBB3 SCFD1 LRRC61 AACS MAP6D1 NEK3 SLC31A2 DUSP26 GPLD1 CD59 RP9 SLC4A2 MAP3K11 ARMH4 RC3H1 DICER1 PSKH1 JMY VCAN VPS53 TMTC2 ARIH1 EGFLAM EDIL3 LMTK1 SPATA6 DYNLL2 TCP11L2 DUSP11 RAB31 GFRA1 FRMD4B PIK3C2A DGAT2 SDF4 PRKCSH TJAP1 NGDN SLC35A2 R3HDM1 EPN2 PLLP ACTR1A FKBP9 RNF135 TM7SF3 BICD1 LHFPL2 SETDB2 TESK2 FBXO8 NKAP CTBP1 MBNL2 DIP2B COBLL1 GCLC RNF141 PLEKHF1 HMGCS1 TULP4 PDE3B ABCB10 PNPT1 RNF32 MOG LIMS2 CDC42SE2 SCCPDH PGD SNAP23 TNIK DCT ZNF516 MYCBP RPS3 SLC39A3 SLC16A13 HUWE1 RABGAP1L M6PR NHERF2 AKTIP OGA S100A13 CHUK PCNX1 KIAA1549
Column: ncomms10717-s5.xlsx-Oligodendrocytes_Cahoy-Oligodendrocyte_marker_genes_Cahoy_et_al_2008
Caption: Supplementary Data 4Tables for all neural cell type marker gene sets tested for enrichment of sex-differential expression

Paper: PMC4762891 (part 2 of 8)
